Paper: PMC10155458
Gene lists read by software from the paper's tables and supplementary files (Rummagene). Names were converted to human gene symbols, whatever the organism studied; row order is not kept.

Column: 13293_2023_Article_504.nxml--Stage
Caption: lasted for 90 min. The timeline of the training procedure is illustrated in Fig. **1**  Setting parameters for each training stageGo%G1G2G3G4G5G6G7G8G9R1R2R3R4
Genes (8): BAG6, C6orf47, CD1A, CD1D, CLIC1, GPANK1, MSH5, PRB3
